Source: Rummagene, which extracts columns of genes from supplementary tables. Genes are given as human symbols even where the study used another organism, and not in the table's order.

Genes (15): IFT57, ROBO1, ENPP2, GABARAPL2, PLCXD2, VAT1L, MYH15, CD86, STXBP5L, CADM2, ILDR1, DZIP3, HHLA2, LIPI, RBM11
Column: 12864_2024_10407_MOESM1_ESM.xlsx-Table_S5-Unnamed_5

Paper: PMC11097446
